Paper: PMC13401333
Source: Rummagene, which extracts columns of genes from supplementary tables. Genes are given as human symbols even where the study used another organism, and not in the table's order.

Column: v1.xml-Table_2-Unnamed_0
Genes (18): ABCA3, ANKRD24, ATP8A2, CD207, CRLS1, DDX19A, DDX43, DMRT3, DOCK3, GNG4, IL17REL, KIF13B, MT3, NGEF, NOX5, RASEF, SPESP1, THRB
